Gene lists read by software from the paper's tables and supplementary files (Rummagene). Names were converted to human gene symbols, whatever the organism studied; row order is not kept.

Genes (12): ITPR1, RND3, RBMS2, SNTB2, UTP20, NCK1, RAB11FIP5, VTI1B, ACADVL, MAN1A2, CTBP2, PTPA
Column: v1.xml-Table_3-Symbol

Genes (12): BNIP1, MFF, SMARCD1, CDK6, QKI, GNE, TRIO, QDPR, ARHGEF17, ACOT7, SNAP23, FAM114A2
Column: v1.xml-Table_3-Symbol_1

Genes (19): CALM3, SSBP1, PDK3, NPC1, NDUFAB1, CTBP2, PPP3R1, SLC25A11, MFF, ATP5PF, GOLPH3, BAG1, RND3, ALDH7A1, UTP20, AFP, MCCC1, GYS1, YBX3
Column: v1.xml-Table_4-Symbol

Genes (25): PDP1, VDAC1, AKT2, PRKAA1, GSK3B, ACADVL, NPC1, BNIP1, MICU1, FIS1, PPP3R1, AKT1, OPA1, NDUFAB1, DNM1L, SLC2A1, CALM3, PDHB, ATP5PF, PDHA1, MFF, SOD2, MCU, GYS1, PDK3
Column: v1.xml-Table_7-Symbol

Paper: PMC13762131
